Source: Rummagene, which extracts columns of genes from supplementary tables. Genes are given as human symbols even where the study used another organism, and not in the table's order.

Genes (125): ABAT ABCC1 ACACA ACHE ADH1B ADRA1A ADRA2C AHR AHSA1 AKR1B1 AKR1C1 AKR1C3 ALOX5 APOB APOD APP AR BCL2 BIRC5 CASP3 CASP7 CASP8 CASP9 CAV1 CCNB1 CCND1 CD163 CHEK1 CHEK2 CHRM1 CHRM2 CHRM3 CHRM4 CHRM5 CHRNA2 COL3A1 CRP CTRB1 CTSD CYCS CYP1A1 CYP1B1 CYP3A4 DCAF5 DIO1 DUOX2 EGFR EIF6 ELK1 EPHB2 ERBB2 ERBB3 ESR1 ESR2 F7 FASN FOS FOSL1 GABRA1 GRIA2 GSK3B GSTM1 GSTM2 GSTP1 HIF1A HK2 HSF1 HSPB1 HTR3A ICAM1 IGF2 IGFBP3 IKBKB IL6 IRF1 LDLR MAPK10 MAPK8 MCL1 MDM2 MGAM MTTP MYC NCOA1 NCOA2 NFE2L2 NFKBIA NOS3 NOX5 NPEPPS NQO1 NR1I3 NR3C1 NR3C2 NUF2 OLR1 PARP1 PCNA PDE10A PGR PLAU PON1 POR PPARG PRKCA PRSS1 PSMD3 PTGER3 PTGS1 RAF1 RASA1 RASSF1 RB1 RELA RUNX1T1 RUNX2 RXRB SELE SLC2A4 SREBF1 TIMP1 TP63 TYR VCAM1 VEGFA
Column: kjpp-30-5-417-supple2.xlsx-targetSymbol-Unnamed_3

Paper: PMC13527579
